Paper: PMC9981809
Gene lists read by software from the paper's tables and supplementary files (Rummagene). Names were converted to human gene symbols, whatever the organism studied; row order is not kept.

Column: mmc1.docx-1-Gene
Caption: Multimedia component 1
Genes (10): G6PC1, GAPDH, INSR, PC, PCK2, SLC2A2, SLC2A4, SLC38A1, SLC38A2, SLC5A1
